Paper: PMC2766054
Gene lists read by software from the paper's tables and supplementary files (Rummagene). Names were converted to human gene symbols, whatever the organism studied; row order is not kept.

Column: pone.0007715.s001.xls-Sheet2-Table_S1_Description_of_3_UTR_microsatellites_analyzed_in_the_current_study
Caption: **Table S1**  Description of 3′UTR microsatellites analyzed in the current study.(0.04 MB XLS)  Click here for additional data file
Genes (31): ADAMTS3, APLP2, ARID3A, ATRX, C9, CDC14A, CLIP1, CTIF, FAM120A, FKTN, MBD2, MED1, MS4A1, MYBL1, NUAK1, OFD1, PIK3C2B, PLIN1, PTEN, PTPRT, RB1CC1, RNF144A, RNGTT, RTF1, SC5D, SEC24D, SHC1, VPS13D, WDR43, ZC3H11A, ZNF518A
